Paper: PMC6092251
Source: Rummagene, which extracts columns of genes from supplementary tables. Genes are given as human symbols even where the study used another organism, and not in the table's order.

Column: 41375_2018_37_MOESM18_ESM.xlsx-Supplementary_Table_S5_txt-Gene
Caption: Supplementary Table 5
Genes (20): APC ATP2A2 DNAH5 DNAH9 EGR1 FAT4 FGFR1 KRAS MAP2K4 NF1 NRAS PBRM1 PDGFRB PLCE1 PRDM9 RNF213 SP140 TP53 TRAF3 WWOX

Column: 41375_2018_37_MOESM16_ESM.xlsx-Sheet1-Unnamed_0
Caption: infer the prognostic value of each genomic feature for PFS and OS (Supplementary Table **S3**)  Supplementary Table 3
Genes (67): ADAM29 APC ARID2 ARID5B ATM ATP13A4 ATR BRAF BRCA2 CREBBP CYLD DDX3X DIS3 DNAH11 DNAH5 DNAH9 EGR1 EPHA3 FANCA FAT1 FAT3 FAT4 FBXW7 FLT3 FOXA2 GPC5 H1-4 IGF2R IRF4 KDM6A KDR KRAS LRP1B LRRK2 LTB MAP3K1 MAP3K4 MECOM NEB NF1 NOTCH3 NRAS PBRM1 PCLO PIK3CA PKHD1 PLCE1 PRDM1 PRDM9 PRKD2 PTPRD PTPRK PTPRT PTPRZ1 RASA2 ROBO1 ROBO2 SETD2 SF3B1 SP140 TENT5C TET2 TGDS TP53 TRAF3 ZFHX3 ZFHX4

Column: 41375_2018_37_MOESM14_ESM.xlsx-supp_Table1-Gene
Caption: included in the design in 412 out of the 418 patients analyzed (Supplementary Table **S1**)  Supplementary Table 1
Genes (215): ADAM29 ADAR ALK APC ARID1A ARID1B ARID2 ARID3B ARID3C ARID4A ARID4B ARID5A ARID5B ASAP2 ASXL1 ATF7IP ATM ATP13A4 ATP2A1 ATP2A2 ATP2A3 ATR BCL6 BCOR BIRC2 BIRC3 BLM BRAF BRCA1 BRCA2 BRIP1 BTK BUB1B CASP8 CBL CCND3 CD27 CD40 CD79A CDC73 CDK4 CDK6 CDKN2A CDKN2C CHD8 CIC COL2A1 CRBN CREBBP CUL4A CUL4B CYLD DDB1 DDX11 DDX3X DICER1 DIS3 DNAH11 DNAH5 DNAH9 DNMT3A DTX1 EGFR EGR1 EIF4G2 EMSY EP400 EPHA3 ERBB3 ERN1 ETV1 ETV6 EZH2 FANCA FANCD2 FAT1 FAT2 FAT3 FAT4 FBXW7 FGFR1 FLT1 FLT3 FOXA2 FOXP1 GATA6 GNAS GPC5 GPR180 H1-2 H1-4 HDAC2 IDH1 IDH2 IGF1R IGF2R IKZF1 IKZF3 IRF4 JARID2 KDM5A KDM5B KDM5C KDM5D KDM6A KDR KRAS LRP1B LRRK2 LTB MAF MAGED1 MAP2K2 MAP2K4 MAP3K1 MAP3K14 MAP3K4 MAP3K9 MAP4K4 MAPK9 MAST4 MDM4 MECOM MED12 MGA MLH1 MPEG1 MPL MRE11 MUTYH MYC MYCN MYD88 NCOR1 NCOR2 NEB NF1 NFE2L2 NFKB1 NFKB2 NFKBIA NOTCH2 NOTCH3 NOTCH4 NRAS NSD2 NTRK2 NXF1 PBRM1 PCLO PDGFRB PI4KA PIK3C2G PIK3CA PIK3CB PKHD1 PLCE1 PNRC1 POT1 PPM1D PRDM1 PRDM9 PRKD2 PSMG2 PTEN PTPRD PTPRK PTPRT PTPRZ1 RAD18 RAG2 RASA2 RB1 RET RNF213 ROBO1 ROBO2 ROS1 RPL11 RUNX1 RUNX2 SETD2 SF3B1 SHANK2 SMAD3 SMARCB1 SMURF1 SNX7 SOX9 SP140 SPEN SPOP TENT5C TET2 TGDS TGFBR2 TNIK TOP1 TP53 TRAF2 TRAF3 TSHZ1 TSHZ3 U2AF1 U2AF2 USP29 USP7 USP9X WWOX XBP1 XPO1 YAP1 ZFHX3 ZFHX4 ZRSR2
